Source: Rummagene, which extracts columns of genes from supplementary tables. Genes are given as human symbols even where the study used another organism, and not in the table's order.

Genes (14): ACTB, ALB, APCS, APOA1, APOA4, APOC3, C1R, C9, CFHR1, CLU, DSG1, ITIH2, ITIH4, SERPINC1
Column: cancers-13-03639.nxml--Gene_Symbol
Caption: volume in EC vs. control samples, with a fold change of ≥1.5 or ≤0.6 (**Table 1**)  Different abundance proteins identified by mass spectrometry in EC compared to the control serumCLUSERPINC1ITIH4C1RAPOC3DSG1APCSC9APOA1ALBITIH2APOA4CFHR1ACTB

Paper: PMC8305989
